Paper: PMC12155147
Gene lists read by software from the paper's tables and supplementary files (Rummagene). Names were converted to human gene symbols, whatever the organism studied; row order is not kept.

Column: ijms-26-05173.nxml-Table_1-Type_of_Cancer_Mutation
Genes (8): ALK, TP53, TERT, MET, PTEN, CDKN1B, PIK3CA, EIF1AX
